Paper: PMC9385559
Gene lists read by software from the paper's tables and supplementary files (Rummagene). Names were converted to human gene symbols, whatever the organism studied; row order is not kept.

Column: main.nxml--Unnamed_0
Caption: heat shock protein markers (HSP70.2, DNAJB1) were expressed in higher fold changes after EVLP2 (**Table 2**)  Mitochondrial injury gene expression in porcine lung tissue stored using an intermittent EVLP protocol (n=4) versus continuous static storage (n=3). Gene expression normalized using housekeeping genes ACTG1, ACTA1. P-values were calculated based on a Student's t-test of the replicate 2(- ΔCT) values for each gene in each experimental groupSymbolB2MLOC100739238LOC100624950HSP70.2ARRDC3DNAJB1EDN1ASB1SLC25A25GADD45B
Genes (7): ARRDC3 ASB1 B2M DNAJB1 EDN1 GADD45B SLC25A25
